Source: Rummagene, which extracts columns of genes from supplementary tables. Genes are given as human symbols even where the study used another organism, and not in the table's order.

Genes (7): ALKBH5, FTO, IGF2BP1, METTL14, METTL3, YTHDF1, YTHDF3
Column: main.nxml--m6A_regulator
Caption: in a decrease in the release of inflammatory factors, thereby developing tolerance to radiotherapy (**Table 3**)  The regulative roles of m6A modification and circRNAs in cancerTumor tumorigenesisMETTL3FTOYTHDC1YTHDF3IGF2BP1Tumor metastasisTumor drug resistance and radiotherapy tolerancem6A

Genes (5): FTO, IGF2BP1, METTL3, YTHDC1, YTHDF3
Column: main.nxml--Function

Paper: PMC8829442
